Source: Rummagene, which extracts columns of genes from supplementary tables. Genes are given as human symbols even where the study used another organism, and not in the table's order.

Genes (986): LAMA5, FGFBP2, HAPLN3, FLT3LG, CLEC5A, MUC4, TSKU, ISM1, S100A9, MMP12, SERPINB6, EGLN1, CLEC4G, AMBP, TLL1, LGALS4, MMP9, SERPINB1, PODN, BMP1, CCL3L3, GLDN, FGF1, IFNA6, S100Z, SFTPD, COL9A3, GPC4, INSL6, FGF3, PODNL1, IL19, OIT3, FGF13, CXCL8, SLIT3, COL6A1, KITLG, ADAM11, TNFSF8, FGF17, ADAM8, INS, COL6A2, PCSK6, MUC21, COCH, NRG3, CFC1, SFRP1, C1QTNF8, MUC5AC, MUC16, THBS4, XCL2, SMOC2, WNT9A, FREM2, C1QL2, S100A6, IGFBP1, LOXL2, COL4A2, VWA3B, CELA3B, FGFBP3, IL1A, MMP21, NCAN, IL17C, SMOC1, PPBP, PF4V1, FSTL3, ANGPTL5, MATN2, EGFL8, VWF, CCL20, ELSPBP1, P3H3, ADAMTS5, XCL1, ADAMTS9, LOXL1, CRIPTO, IGFBP2, FGFBP1, MFGE8, VWDE, EREG, COL17A1, SERPINA1, SPARC, BMP8B, C1QTNF2, F12, CCN1, ISM2, MATN3, IL16, PRSS3, HMCN1, LEFTY1, P4HTM, PTN, FLG, CTHRC1, EMILIN3, AEBP1, LAMA1, CNTF, PLOD2, CLEC1A, COL5A2, ADAM22, HAPLN4, PLXNC1, WNT16, CCL25, IL37, SERPINF2, BCAN, EFEMP1, CLC, CTSZ, LGALS9B, ANGPT2, SHH, MUC6, WNT2B, TGFB1, CRLF3, F2, DMBT1, PRSS12, C1QTNF1, WNT6, LAMA2, CELA3A, CD109, IGFBP5, SEMA3G, LTBP2, MMP2, MMP14, EYS, ADAMTS12, TINAGL1, RSPO1, S100A3, CCN2, THBS1, SPOCK2, WNT8A, COL6A5, ADAM7, CCL5, TNXB, CXCL1, C1QTNF9B, SEMA4D, HSPG2, CTSS, SPOCK1, FGF22, GDF10, CLEC9A, MEGF6, CTSE, PARM1, CSPG5, EGLN3, PLXND1, VWA5A, ANGPTL7, SERPINA3, LGI4, GDF1, IL6, OMD, EGF, MUC2, TNC, MASP2, VEGFA, MMP11, CLEC2D, CBLN3, MEP1A, ITLN2, HTRA4, CSH2, BMP4, SERPINI1, BGN, CST6, ELANE, CCL19, CTSV, S100A12, SERPIND1, PDGFB, SFTPA1, FREM3, IGF2, SFTPC, GPC2, MUC7, KCP, SERPINE3, REG4, BDNF, ANXA10, S100A14, LTB, VWA2, MUCL1, MUC19, CTSG, FAM20C, EMID1, SEMA4F, CBLN4, SERPINE2, PRG4, TGFBI, THBS3, ADAMTS6, POSTN, HRG, TGM5, CLEC12A, ANXA3, VWA7, SERPINA10, SERPINA4, SFTA2, MMP3, BSPH1, COLEC11, SEMA3B, ANGPT4, FN1, WNT4, FASLG, IMPG2, INHA, ADAM9, SEMA4B, LAMA4, C17orf58, PSPN, RELN, CLEC11A, HHIP, CXCL12, NRG1, IL7, IGFBP6, VEGFB, MMP28, CLEC4A, NTN3, INHBA, SEMA3F, TGM4, BMPER, SPOCK3, NTNG2, CTF1, PAPLN, CTSC, ADIPOQ, IFNA17, ADAM23, PLXNA1, COL9A2, PRL, LGALS9C, ADAMTS4, SEMA3C, ANGPTL6, PLXNB3, MMP8, ANGPTL1, ADAMTSL3, GDNF, FGA, S100P, PRSS1, SEMA3D, CTSK, SERPINH1, INTS14, ST14, ANXA8, P3H2, BRINP3, LGALS1, CSTB, COL4A4, LGALS8, ADAMTSL4, OSM, GDF7, TGM2, FCN1, MMP19, TNN, FAM20B, ADAM12, HGFAC, SBSPON, CPN2, MATN1, S100A7A, EDIL3, ADAM30, TGFB3, ELFN1, CSH1, IL17D, ANGPTL4, WNT7B, A2M, FBLN7, FNDC1, ANXA1, HYAL1, COL4A1, MSTN, LGALS7, FGB, IL36B, C1QC, MUC1, IL5, SERPINB11, LGALS3, TMPRSS15, FRZB, WNT9B, A2ML1, EBI3, ADAMTS2, CCL21, CST9, GDF11, IL1B, PIK3IP1, CXCL6, PLAU, SERPINA5, LGI3, HPX, INS-IGF2, FBN3, COL9A1, SERPINB2, PDGFA, IGFBP7, LGALS14, HYAL2, SRPX2, MMP23B, ECM2, NTF4, IGFBP4, LGI2, CXCL14, THSD4, FLG2, SCUBE3, COL10A1, CXCL3, BMP8A, MUC22, MMP17, CST1, SEMA6A, S100A13, HTRA3, NTN1, MUC13, OGFOD2, EMILIN2, LAMC3, CCN6, COL22A1, IFNA1, HCFC2, NID2, ELN, COL8A2, LAMB1, ADAM2, GREM1, GRIFIN, PAPPA, PDGFC, PZP, CCL22, SFTPB, ADAM29, IFNB1, SEMA4G, ADAMTS20, LGALS2, CCL17, F7, VCAN, IL18, ARTN, ELFN2, PRSS2, MMP24, MEGF8, PLXNB1, CCL14, FCN2, WNT8B, BGLAP, CX3CL1, TECTA, DCN, CTSD, IL23A, CLEC4M, COL14A1, FGF19, CLCF1, TNR, CST9L, CLEC4E, FGF7, F13A1, PLOD3, ZP1, FRAS1, WFIKKN1, LGI1, COL8A1, FGF16, NTNG1, PLAT, LRG1, WNT3, HTRA1, FGF21, SCUBE1, IL4, DHH, PLG, CCL23, CBLN2, COL7A1, LOXL3, NDNF, IFNA2, CSTL1, IL36G, MDK, MUC17, COMP, PLXNA3, PCOLCE2, EGFL6, SERPINA11, COL27A1, ANXA11, AGT, NRTN, ANGPTL2, PRG3, FBLN1, COL5A1, FGF12, CCL18, HYAL3, CCL2, FNDC7, PLOD1, TGM7, HBEGF, LAMC2, SERPINB10, CCL26, NGF, IL12A, COL2A1, NELL2, WNT1, LAMB4, FBLN5, SULF2, CRISPLD1, CCN5, MMP15, MGP, NRG4, IL34, PCSK5, F9, CSF3, ASTL, HPSE2, SPP1, COL4A5, TGFA, COL4A6, S100A11, CTSO, SNED1, SERPINB13, RSPO4, CXCL5, LGALS9, FCN3, GDF9, MMRN2, PLXDC1, S100A8, ZPLD1, HYAL4, VIT, TNFSF11, MFAP5, ANOS1, S100A16, VWA3A, EMILIN1, TGM3, TINAG, CLEC3B, NRG2, IL10, CRNN, BMP2, LEP, GAS6, CHRDL1, COL15A1, FAM20A, SLIT2, PRELP, SPARCL1, FST, ASPN, LTBP4, SFRP2, OGN, PAPPA2, C1QTNF3, IL22, MEPE, SRPX, SERPINA12, CCL7, CLEC4C, FNDC8, SRGN, IL36A, ADAM33, TGM1, SERPINB9, TNF, C1QTNF7, LPA, CLEC12B, FBN2, NTN4, FGF20, SERPINB3, OTOL1, C1QTNF5, VEGFC, TNFAIP6, ADAMTS13, VWC2L, VWA1, REG3A, CST8, SERPINB12, COL24A1, IL17B, ACAN, IFNG, FGF18, IMPG1, CCL3, GPC6, HPSE, LMAN1, SDC1, CILP2, CHAD, CCL8, ANXA7, SDC4, KY, TGM6, LTBP1, ZP2, TNFSF18, SEMA7A, TNFSF10, CTSF, EPYC, LAMA3, REG3G, COL23A1, CST5, P4HA3, ADAMTS15, CLEC7A, CTSA, CCL28, LGALSL, IGFBP3, COL11A2, FGF10, CBLN1, MEP1B, HAPLN1, IGSF10, NELL1, SERPINA6, VWC2, BMP6, INHBB, CCBE1, CD209, SEMA6C, COL26A1, SEMA3A, MEGF11, IL15, FGF14, TLL2, P4HA2, LTA, IGFALS, ANXA9, EGFLAM, TIMP3, SERPINF1, CLEC6A, CRISPLD2, ADAMTS1, COLEC12, LOXL4, CILP, LAMB2, C1QA, PLXNA4, IL36RN, SEMA4C, TNFSF4, IL17F, PI3, HAPLN2, WNT10B, POMZP3, GDF5, PAMR1, COL21A1, CTSL, IL24, CTSB, TIMP2, TPO, MFAP3, EPGN, CCL11, CCL15, MMP10, SDC2, IL20, CST11, BMP7, MFAP4, BRINP2, MFAP1, SPON1, P4HA1, BTC, NTF3, WNT11, CSF2, CHRDL2, SERPINB7, SERPINA9, CLEC10A, CRHBP, IL26, FGF4, MST1, GDF3, CXCL10, INSL5, TNFSF15, PF4, IL38, GH2, SERPINA2, PDGFD, C1QTNF9, HGF, SFRP5, EGLN2, CHADL, CLEC2L, INHBC, CST4, AREG, LGALS12, TCHH, CLEC2B, S100A2, AMBN, ITLN1, OGFOD1, NODAL, FGF23, GPC5, FGL1, CRLF1, MMP7, SERPINB5, EGFL7, WNT10A, FGF8, ADAMTS16, COL6A6, ADAMTS19, ADAMTSL2, SPAM1, CELA1, HCFC1, COL1A1, ITIH5, EMCN, CLEC19A, CRELD2, IGFBPL1, NID1, FGF5, ITIH6, LEFTY2, CHRD, BMP5, CSPG4, COLEC10, TSPEAR, COL1A2, ANXA8L1, INSL3, IL12B, MATN4, MUC15, HRNR, ADAMTS14, SERPINI2, KERA, PGF, PLXNA2, OPTC, CCL24, ANXA13, REG1A, TNFSF13B, CCL13, ADAM19, ADAMTS10, SLIT1, ADAM10, ADAMTS3, BMP3, COL11A1, SERPINB4, LIF, SVEP1, LAMB3, IHH, LOX, S100A7, WNT5B, IFNE, ADAM21, FBN1, WNT2, HABP2, THBS2, MUC20, C1QB, CXCL11, S100A4, ABI3BP, TCHHL1, CDCP2, MXRA5, SERPINC1, GDF6, CLEC17A, P3H1, ANGPTL3, SLPI, CXCL2, CCL27, MMP1, S100B, MFAP2, TNFSF9, IGF1, ADAM20, COL25A1, FMOD, COL28A1, F13B, ADAM15, CST2, ADAMTS8, CCL4, S100A1, ANGPT1, FSTL1, VWCE, RPTN, IL1RN, SULF1, ANXA2, FGG, ITIH1, PRG2, F10, CLEC4D, FREM1, ADAM18, C1QL4, COL16A1, NPNT, COL12A1, REG1B, RSPO3, WNT7A, CCL4L2, DMP1, ADAM32, FBLN2, ADAM17, KNG1, FGF11, SCUBE2, COL19A1, PLXDC2, CFC1B, ECM1, COL4A3, ADAMTS7, EPO, CSTA, IFNA5, TNFSF12, TIMP1, MUC5B, CLEC18A, SERPINB8, FGF9, WNT5A, COL18A1, AMH, FGL2, SEMA6B, TIMP4, FGF2, ANXA6, CXCL9, ITIH2, OTOG, NTN5, COL13A1, IBSP, ITIH3, CCN4, LMAN1L, GPC1, CPAMD8, CRIM1, OVGP1, KAZALD1, SFRP4, SEMA5A, VWA5B1, C1QL3, MBL2, THPO, MMP16, COL3A1, ADAMTS18, CLEC4F, C1QL1, SFTPA2, AGRN, CELA2B, LTBP3, COL6A3, IL13, SEMA6D, EFEMP2, SDC3, COLQ, INTS6L, SERPING1, C1QTNF6, SEMA5B, VTN, GDF15, S100A5, COL20A1, ADAMTSL5, MMP13, MUC12, MMP25, IL11, CELA2A, MUC3A, ANXA5, CLEC14A, CSF1, IL2, WNT3A, WIF1, PLXNB2, SEMA4A, PCOLCE, RSPO2, SERPINA7, EDA, TNFSF14, TGFB2, ITIH4, WFIKKN2, ADAMTSL1, LUM, SPON2, ADAMDEC1, CLEC18B, ZFP91, LAMC1, NGLY1, MASP1, SERPINE1, VEGFD, S100A10, NYX, CST3, HMCN2, HMSD, SEMA3E, PXDNL, CXCL13, DPT, C1QTNF4, GH1, COL5A3, MMRN1, MMP20, TNFSF13, GPC3, ZP3, ESM1, CST7, ADAMTS17, CLEC18C, INHBE, VWA5B2, MEGF10, CTSH, ANXA4, MEGF9, CTSW, DSPP, CRELD1, PXDN, ADAM28
Column: 41467_2021_24009_MOESM4_ESM.xlsx-Supplementary_Data_16-Unnamed_2
Caption: cell-adjacent ECM microenvironment evolves during HGSC progression and upon treatment, we characterized all known **1**  Supplementary Data 1-29

Genes (1000): GLDN, ELFN1, LAMC3, TNXB, PRSS2, CCL4, ADAMTS15, HGF, FGB, IL5, MATN2, ZP2, SRGN, SERPINH1, CLEC18B, VWA5A, CFC1, HCFC1, CSTL1, MMP13, CSPG4, LGALS14, GPC5, LRG1, TNFSF9, ADAM9, PDGFD, SERPINA11, FBLN5, S100A14, MEGF11, COL23A1, ZP1, C1QTNF8, CXCL8, LAMB1, ACAN, ELFN2, LOXL3, S100A4, FGF10, FGF21, ANXA2, ASPN, COL6A5, MMP28, ANGPTL7, CTSZ, SEMA3C, CXCL9, CRISPLD2, NTNG1, PRELP, FGFBP1, IL24, SERPINB11, COL9A2, CTSA, ADAM2, C1QL3, P4HA1, ADAMTS13, PI3, CLEC7A, TNFSF10, BMP8A, P4HA3, AMBN, DCN, TNFSF11, WNT10B, ANXA4, EFEMP1, CCL4L2, MEGF6, COL9A1, ADAM22, S100A16, FLG2, EYS, IL20, ADAMTS18, ADAMDEC1, HAPLN3, LEFTY2, COL17A1, CTSL, CXCL12, COL4A3, GDF10, ITIH4, MUC2, BRINP3, MUC21, MMP21, CILP, SEMA3D, LTBP1, LGALS9B, LMAN1, OPRPN, F2, SPON2, VWC2L, CLEC4M, ITIH5, BMP5, SERPINB12, ZP4, GPC6, C1QTNF4, FAM20A, MMRN2, TGFB2, FLT3LG, COL4A6, ANGPT4, ADAMTS4, SERPING1, IBSP, CBLN1, TIMP2, TINAG, SDC2, PDGFB, ADAMTSL4, SERPINA4, CELA3A, WNT8A, MMP2, SERPINA2, OTOG, FGF12, ANGPTL4, S100A6, NELL1, CCN5, ANOS1, CTSH, FNDC7, PF4V1, CTHRC1, ANGPTL5, CLEC4D, MMP3, MUC19, TLL2, ADAMTS2, GREM1, OMD, SERPINF1, TNFSF8, IL23A, COL5A1, BGLAP, ADAM15, MUC5B, ADAM30, LGALS13, FRZB, HRG, CST9L, CILP2, SEMA5B, TINAGL1, FGF5, S100P, AMBP, COL4A4, LTBP3, VWCE, IL4, TNFSF13B, SLIT2, PRG2, SPOCK2, CCL24, PLXNA2, SERPINA5, CBLN3, SHH, COL20A1, WNT4, VWA1, TGFA, WNT5B, SEMA4C, SERPINA9, GH2, MASP1, SEMA4A, IL12B, SRPX2, RSPO3, PODN, CLEC4F, CCL1, TIMP4, SEMA3E, MUC7, CCL17, FRAS1, LGALS8, CLEC12B, COL21A1, CTSO, COL25A1, INSL6, AMH, TNFSF18, BMP15, COLEC10, CST8, TIMP3, FGF11, NID1, SEMA6D, CLEC6A, NTF4, ELN, INHA, VWA7, ADAMTS12, TGM6, PARM1, COL6A1, COL1A2, CCN6, OIT3, FGL2, GAS6, ANXA5, REG1B, MMP16, NTNG2, SEMA4G, SEMA6C, COL10A1, CCL25, VEGFA, LAMA1, FBLN1, ADAM19, SEMA7A, VEGFD, CPN2, FMOD, FGF18, BMP8B, IL16, PAMR1, HPX, EGFL8, WNT3, TGM2, TNF, LAMA3, PTN, CST7, FBN3, CST1, TGFB1, GDF15, CCL16, EPO, MUC6, ADAMTSL2, CXCL10, SPARC, PLXNA1, SFTPB, LGALS9C, LGALSL, PRSS3, COL8A2, PXDN, COLEC11, MMP26, LGALS12, CLEC4C, RSPO4, CTSK, S100A7A, CCL14, CCL21, GDF3, RELN, SERPINA6, IFNG, THBS4, CNTF, WNT1, P3H3, OGFOD2, MATN3, OSM, IFNA10, ARTN, BRINP2, MMP12, SDC3, COL7A1, FCN2, EMID1, SEMA3F, MMP23B, GPC1, S100A11, PF4, CCL7, C1QTNF3, C1QB, SEMA4D, COMP, CD209, CRLF3, ABI3BP, CLEC18C, HPSE, F12, SERPINF2, IL17C, SPOCK1, S100A7, IFNA1, TNFSF13, LAMA4, FCN1, CCL3, ADAMTS9, HHIP, CCL13, SEMA3A, IMPG2, PCOLCE2, HBEGF, S100B, HAPLN2, IL22, SERPINI2, CTSV, SMOC1, THBS2, FNDC1, COLEC12, CPAMD8, CLC, FGF22, INHBB, IGF1, COL15A1, SERPINB4, LIF, TNFSF12, ITIH3, LMAN1L, ADAMTSL5, SLPI, ADAMTS19, MUC15, CBLN4, NRG3, CHRDL2, TGFBI, S100A12, VWA3A, LPA, INTS6L, MMP25, FN1, ADAM28, IL7, S100A13, FGF3, HPSE2, S100A10, INTS14, SDC1, VWDE, MEPE, CRELD2, PRSS12, INHBC, HCFC2, TECTA, MDK, COLQ, MATN4, CST11, SERPINB10, EREG, S100A8, CCL19, IL17F, GPC4, NTF3, IL37, PRG4, MUC16, GDF5, SERPINE2, EGFL7, FGF17, CXCL6, CLEC19A, SERPINB3, ADAMTSL1, MEP1A, REG3G, S100A9, IGFALS, NGLY1, LOXL1, LGI2, ANXA1, REG4, C1QTNF1, LTBP4, CHADL, CCL2, CRISPLD1, DSPP, RSPO1, FGL1, EMILIN2, IFNA5, SCUBE3, LAMB2, BMPER, CCN2, COL1A1, CSF3, ZP3, LGALS4, RSPO2, MFGE8, LGI1, TSKU, CLEC10A, EBI3, WNT9B, FGF1, MXRA5, HGFAC, PRSS1, PLXNB3, WNT9A, TGM7, SPON1, S100A5, ADAM12, ZFP91, EPGN, FGF9, SERPINA12, MMP11, MFAP4, SERPINB8, WNT2, INSL3, IGFBP2, EDIL3, C1QL1, MUC3A, ADIPOQ, MUC22, FASLG, CCL22, FNDC8, HTRA1, LAMB3, S100A2, HTRA4, VIT, COL5A3, GDF1, EPYC, MEGF10, IFNA6, IL34, FGF14, CCL27, IFNK, NRTN, FGF23, F7, SERPINA1, CRIM1, PXDNL, CCL18, MMP17, CRELD1, IGFBP3, EGLN1, CCBE1, XCL1, COL19A1, S100A3, VEGFB, FGF20, SERPINE1, SLIT3, ECM1, HAPLN1, ANGPTL6, AREG, FREM3, SDC4, F13A1, NGF, IL6, PLXNC1, P3H2, SFTPD, CLCF1, PAPLN, FGG, CELA2A, COL24A1, CRHBP, VWC2, FGF6, FGF2, CELA2B, P4HA2, LAMB4, CST2, CSF1, OVGP1, SFRP2, FLG, LGALS1, IGFBP4, F10, FSTL3, SFTA2, CSTB, PLAU, ANGPT1, FBN2, CLEC5A, INHBE, MFAP3, CLEC3A, ADAMTS6, FAM20C, FBLN2, VTN, LOXL2, SULF2, WNT10A, IL25, COL5A2, IL15, LTBP2, ADAMTSL3, POMZP3, EGF, ADAM10, EDA, PLXND1, PLOD1, ADAMTS17, ADAM23, KNG1, MGP, ANXA6, LGI4, CLEC4G, CCL11, ADAM32, GDF2, SLIT1, CLEC2B, ADAM17, COL11A1, CLEC2D, CLEC14A, COL14A1, GDF7, C1QTNF9, BMP2, ST14, CCL8, MASP2, ADAM11, PLG, COL8A1, IL17B, NELL2, MFAP5, IL36A, ADAMTS16, IL19, F13B, TLL1, TGM3, RPTN, KITLG, MMP9, WNT6, COL2A1, CELA3B, REG1A, SERPINA3, LTA, ANXA3, ANXA8L1, CST9, REG3A, IFNW1, ITIH2, MUC5AC, ADAMTS10, PSPN, CXCL5, C1QC, CCL26, TGM5, WNT2B, SFTPC, EGLN3, CTF1, ADAMTS14, C1QTNF7, EMCN, PAPPA, C1QL4, TPO, ADAM33, MUC17, PZP, EFEMP2, POSTN, SEMA3B, NTN5, GPC2, IFNE, MEP1B, COL4A2, ZPLD1, MST1, CLEC2L, DMP1, IL1B, PDGFC, PODNL1, EGFL6, FBN1, MSTN, IL17A, ANXA8, ADAM20, CCN1, FGF13, FGF8, CX3CL1, NPNT, WNT3A, CTSG, BMP6, IFNA13, MUC13, COL3A1, THBS3, HYAL3, BMP1, MEGF9, FSTL1, ADAM7, TNN, PLOD3, KERA, CST4, CTSD, ANXA13, ANGPTL2, BDNF, SPAM1, MMP24, SERPINB6, IL11, CCL23, NCAN, S100Z, COL18A1, COL16A1, IL1RN, NODAL, HMCN2, VWA3B, P3H1, IL13, OGFOD1, CSF2, CLEC4E, ITLN1, VWF, GDF9, TECTB, C1QL2, SVEP1, FGF16, WNT5A, CLEC1B, NTN3, ITIH1, PLXDC1, BGN, MUC12, LOX, SBSPON, C1QTNF5, WNT16, TGM4, ECM2, CLEC3B, XCL2, LEFTY1, TSPEAR, PLXNA4, PLXDC2, CRLF1, CCN4, PLXNB1, FREM1, BMP3, EGFLAM, CXCL2, CXCL14, FGF7, WFIKKN1, ADAMTS1, SEMA4F, IGFBP1, LUM, HAPLN4, CST3, SCUBE1, NTN4, GDF6, IGFBPL1, CCL15, SERPINB2, CLEC2A, ASTL, SERPINB13, ANXA9, GH1, MMP19, SFRP1, EGLN2, LGALS3, GDF11, BTC, PIK3IP1, CCL3L3, ADAM8, PDGFA, INSL5, MMP27, THBS1, IL38, CFC1B, ANXA11, COL9A3, VWA5B2, LGALS9, WFIKKN2, SULF1, CSPG5, LEP, CHRDL1, MFAP2, SMOC2, AGRN, VEGFC, TCHH, MMP20, IFNB1, COL13A1, SEMA6A, MMP14, IL36G, HMSD, NYX, CELA1, OGN, BMP10, SFRP5, TMPRSS15, TNC, TGFB3, HMCN1, OTOL1, NTN1, LAMC1, LGI3, EMILIN3, HSPG2, IGFBP6, HRNR, LAMA2, DHH, CLEC4A, SERPINB1, ELSPBP1, HYAL2, ESM1, ELANE, IL12A, CST5, ISM2, CHAD, GPC3, EMILIN1, WNT7A, FCN3, MUCL1, AGT, CBLN2, MUC1, FGFBP2, DPT, SCUBE2, SEMA5A, LTB, C17orf58, HYAL4, SEMA6B, CXCL3, LAMC2, FREM2, PGF, COL11A2, MUC4, SERPINI1, ITLN2, IFNA2, SERPINC1, NDNF, COL4A1, COCH, CLEC11A, CLEC17A, VCAN, PRG3, CDCP2, MATN1, CSH1, LGALS2, THSD4, CXCL11, TGM1, SNED1, ANGPT2, CSTA, CRNN, KY, SPP1, IGSF10, HYAL1, SPARCL1, WNT7B, IL26, ANGPTL1, PLOD2, TNFSF14, SERPINA7, ANXA10, WNT11, KCP, HABP2, GDNF, ADAM18, A2ML1, NRG4, IL18, LAMA5, CTSC, INS-IGF2, C1QTNF6, A2M, ADAM21, TNFAIP6, CXCL13, ADAMTS8, MMP1, SFRP4, MMP10, DMBT1, SERPINB7, IL17D, VWA2, IL36RN, SERPINE3, CCL28, IL36B, IHH, CHRD, BSPH1, WNT8B, CCL5, KAZALD1, SERPINB5, COL4A5, CST6, ADAMTS5, MMP15, SEMA4B, CTSE, ITIH6, VWA5B1, CLEC18A, COL22A1, COL6A3, CLEC9A, PPBP, CLEC12A, NID2, FGA, C1QTNF9B, PCOLCE, INHBA, SFTPA1, PLAT, TCHHL1, SFTPA2, CCL20, FGF4, IL2, COL12A1, ANXA7, FBLN7, CTSW, S100A1, C1QTNF2, MMRN1, COL28A1, IGFBP7, MBL2, CXCL1, WIF1, COL26A1, PRL, CTSB, IMPG1, IL10, MMP7, NRG2, TNFSF4, THPO, FAM20B, FGF19, SRPX, CD109, ADAMTS20, TIMP1, CRIPTO, COL6A2, CTSF, LOXL4, SERPINB9, ADAMTS7, MMP8, ADAMTS3, SERPIND1, ADAM29, MEGF8, IGFBP5, FGFBP3, SEMA3G, P4HTM, FST, BCAN, AEBP1, IGF2, BMP7, HTRA3, BMP4, PLXNB2, CLEC1A, NRG1, PCSK5, ISM1, C1QA, LGALS7, CTSS, SPOCK3, PAPPA2, IL1A, PCSK6, MFAP1, COL27A1, TNFSF15, MUC20, TNR, PLXNA3, COL6A6, OPTC
Column: 41467_2021_24009_MOESM4_ESM.xlsx-Supplementary_Data_17-Unnamed_2
Caption: cell-adjacent ECM microenvironment evolves during HGSC progression and upon treatment, we characterized all known **1**  Supplementary Data 1-29

Genes (957): MBL2, THSD4, IL36B, GDF7, GDF9, CSTB, C1QTNF1, MMP10, COL25A1, WNT3, NGF, LEP, CTSK, TGM3, MEPE, WNT2B, CXCL12, KERA, MGP, ADAMTS12, FGFBP1, IFNB1, CXCL3, C1QTNF6, LGALS13, NID1, IL36G, AREG, MMP28, P3H3, OTOG, ANGPTL7, C1QC, MEGF10, SERPIND1, CHADL, AMH, CCL7, CFC1B, FNDC7, BCAN, EBI3, MEGF6, CST9, ADAMTS15, SEMA3G, COL11A1, NPNT, SEMA3B, SERPING1, TNF, EMILIN3, VWC2L, CCL20, CRLF3, NELL2, COL9A1, SEMA6C, COL9A2, GDNF, ELN, CST8, ADAMTS1, ADAMTS18, ADAMTS2, FGF4, ANXA6, COL6A3, TNFSF4, IL15, ANGPTL5, FREM2, CCN6, ADAM9, ADAM20, CRISPLD2, HABP2, MMP17, SERPINB1, S100A1, ADAM28, COL21A1, MFAP3, IFNA7, ANGPTL1, TSPEAR, ADAM33, CRISPLD1, MMP12, TECTB, S100A4, COL6A6, C1QTNF5, HCFC1, SERPINA1, CCL23, EPGN, IL36A, SPON1, COCH, FGF12, NGLY1, PDGFB, S100A8, SERPINE2, MEP1B, PXDN, MMP23B, LTA, CTSG, ANXA10, SEMA3E, HAPLN3, KCP, ST14, CPAMD8, CCL24, SEMA3D, IFNA2, HTRA4, ADAMTS19, MUC22, CBLN1, FGF3, NRTN, IL24, LAMB2, WNT8B, EREG, SFTPA2, CELA3B, TNFSF11, TSKU, FBLN7, P4HA2, PLXNB2, FBLN1, WNT9A, MUC5AC, ANXA2, ANGPTL3, CST9L, MMP7, PARM1, HCFC2, FBLN5, SEMA4G, LIF, ADAMTS6, ITLN1, CCL19, CLEC6A, FGA, SDC3, OSM, CXCL2, ADAMTS4, SEMA6B, ADAMTSL5, OGFOD1, FLT3LG, S100A9, IL7, CXCL10, TNFSF18, NRG1, C1QTNF3, ADAMTS8, CSTL1, HTRA1, ADAM19, ADAM2, CD109, FREM3, MFAP4, MMP15, F2, TIMP2, LGALS3, PLXNA1, MMP9, SMOC2, AGT, IL25, SDC2, CLEC17A, SERPINA5, ANGPTL2, AGRN, MEGF9, SERPINA2, GDF10, SPP1, ISM2, LEFTY2, GDF15, COL20A1, CLEC4C, WNT9B, MUC3A, PLOD1, CBLN3, CNTF, PLXDC1, EGFL8, ADAMTS10, COL3A1, SERPINH1, SERPINF1, ZPLD1, CSTA, C1QB, MMP24, WNT5B, SFTPA1, BGLAP, LAMC3, IL18, F13A1, LPA, CLEC12B, LGALS14, COL5A1, P3H2, IL16, OMD, IGFBP7, COL12A1, BMP3, CST6, S100P, P4HTM, CTSD, FGF19, CCL1, THBS2, SPOCK2, EGLN3, PDGFD, LAMC1, CST2, IL17D, IL17B, A2M, CXCL6, PDGFC, COL1A1, EGLN1, MSTN, PRSS2, PLXNA3, ADAMTSL1, FBN2, CTSA, NCAN, INHA, SERPINI1, NRG3, LMAN1, SDC1, COL17A1, SCUBE3, NRG4, C1QA, FLG, EFEMP1, PAPPA2, COL6A5, LGALSL, HYAL4, COMP, IFNW1, CLEC4A, PTN, ADAM8, MMRN2, COL6A2, IGFBP3, SFTA2, ADAM22, PLOD2, GPC1, GAS6, F12, SERPINB10, SERPINF2, FGF2, CCL18, FGG, CSF2, MMP19, C1QTNF4, SEMA3F, PAMR1, BMP4, BMP7, S100B, BMP10, C1QL2, ADAMTS7, CLEC4E, CELA3A, PIK3IP1, C1QTNF8, CBLN4, SERPINA9, ADAMTSL3, ANGPTL6, COLEC12, VWA5B1, CLEC18A, IGFBP4, COL4A6, FCN3, CLEC14A, RPTN, WNT10B, PLXND1, IL1RN, LTBP2, ELFN1, HPSE, MST1, CLEC18C, CCL25, BMP8B, COL8A1, MUC17, FGF22, PPBP, CCN2, HMCN2, ANXA5, SEMA7A, WNT7B, BMP8A, COLEC10, COL1A2, IL12B, MMP11, TGFA, ADAM21, NID2, SULF2, CCL4, CCL22, LAMB3, MUC5B, SEMA6A, PODNL1, MXRA5, WNT8A, VWCE, CXCL8, TMPRSS15, S100A5, CXCL11, XCL2, C1QTNF9B, CTF1, LGALS7, TGM4, COL26A1, SPAM1, IFNA5, BMP2, PRELP, COL14A1, PCSK6, FSTL1, P3H1, PF4, CTSC, GDF11, OGFOD2, SEMA4F, S100A11, EPYC, ITIH3, CHRDL1, SEMA6D, ADAMTS20, COL23A1, CST5, NODAL, PLXNA4, TNC, LMAN1L, MATN4, CCN4, CSF3, ZP4, TINAG, HPX, LGALS12, MUC13, LUM, MMP8, FST, IGF1, IGFBP5, ADAMTS9, COL16A1, PLXNB3, FNDC8, CTSS, PRSS1, CLEC1B, MMP3, IL5, SFTPB, ANXA9, CRIM1, ASPN, IGFBP2, GH1, FGF13, GDF3, PAPLN, SERPINB11, CCL2, ADAMTS5, WIF1, MUC1, ANGPT2, CSH2, DMBT1, VWA1, KNG1, CRHBP, FGF21, NTNG1, CXCL14, LTBP3, NTN4, LGI4, ANXA8L1, CLEC18B, IL2, CLEC4M, CTHRC1, CRLF1, CCL27, SHH, ADAM7, SEMA5B, FRZB, EPO, SERPINC1, FGF23, VEGFA, S100Z, ADAM15, ADAMTSL4, CDCP2, CLC, PLXNB1, LAMB1, GDF1, IL4, VWA3A, WNT16, MMP14, ADAMTS3, CSF1, SLIT2, WNT6, TNFAIP6, FNDC1, VWDE, SERPINA10, IMPG1, MMP1, ADAM18, CILP, VWA5B2, SULF1, FGL2, ANXA3, CHRD, CTSW, POMZP3, TNFSF10, GREM1, COLEC11, PRSS12, C1QTNF9, SERPINB5, MMP25, INHBE, DSPP, GPC4, FBLN2, GDF2, SRPX, ARTN, IL26, SFTPC, ADAMTS13, HRNR, ADAM10, CXCL5, IFNA13, CCL4L2, ZP3, FN1, HTRA3, MFGE8, TLL2, SPOCK1, GLDN, CCL26, GRIFIN, PRG4, MUC16, S100A7A, CELA2A, TINAGL1, PGF, ADAMTS17, CTSV, EMILIN1, CCL28, VIT, P4HA1, IL17F, WNT11, CST3, EDA, LGI2, TNFSF12, TCHHL1, TLL1, SEMA4A, MUCL1, RSPO4, FREM1, SERPINB3, HGFAC, ITIH5, ANXA4, BMP15, SEMA4B, RELN, HMCN1, FBN1, TIMP4, REG3A, TNFSF13, NTF4, SFRP2, MFAP1, S100A2, FGF14, IL34, PRG2, NTN5, CELA1, COL4A2, FGF11, SEMA4D, LOXL1, IFNA6, SERPINA12, IL19, LGI1, WNT1, IL23A, IFNG, SERPINB8, THBS3, LAMA2, MMP21, WFIKKN1, AMBP, TPO, TECTA, OGN, ASTL, EGF, BDNF, CLEC4D, SFRP1, OIT3, HPSE2, CXCL13, TGFB1, COL9A3, ANXA11, IGSF10, PDGFA, ITIH2, INSL5, MATN2, SLIT1, ADAM11, LGALS9B, NTN3, AMBN, WNT10A, ANXA13, SRGN, F13B, REG1A, NTN1, IL13, TNFSF9, CRNN, CST4, CLEC4G, NYX, AEBP1, VWA2, LGALS1, EDIL3, THPO, CHAD, REG4, TGM1, CLEC3B, INHBA, ADAMDEC1, LAMC2, LTBP1, CCL11, FGF9, MATN1, INS-IGF2, S100A3, ZP2, COL4A4, LAMA4, COL10A1, CD209, DHH, COL4A5, PLXNA2, FAM20A, CCN1, IGFBP6, HAPLN4, SPARCL1, NTNG2, CXCL9, C17orf58, COL18A1, ZFP91, VEGFC, CST7, S100A12, ISM1, TGM5, SCUBE2, EMILIN2, ITIH4, ACAN, S100A14, MMP13, PRL, TIMP1, INHBC, SEMA5A, IL36RN, LGI3, ITIH6, CLEC19A, IFNK, FGF5, CLEC12A, NTF3, IL38, CHRDL2, EGLN2, TNFSF8, CLEC10A, ANXA1, BMP5, MEGF8, OPTC, MASP1, HMSD, NDNF, MMRN1, FGF1, EMCN, ITLN2, PSPN, LAMB4, CSH1, MMP26, CLEC3A, THBS4, TGFB2, F10, FCN2, EYS, CCL17, IL10, LRG1, FAM20C, LGALS8, PODN, SPARC, SFRP4, SBSPON, COL13A1, C1QTNF7, HRG, HSPG2, VTN, HAPLN1, ADAMTSL2, PCOLCE2, CTSO, ELANE, KY, MUC15, BTC, IL17C, C1QL3, HYAL1, SERPINI2, TCHH, SERPINB9, SLPI, SNED1, SERPINB2, IFNE, C1QL1, CPN2, CCL13, PCOLCE, IGF2, VWA5A, MUC21, PLG, VEGFD, MFAP2, SDC4, COL28A1, EFEMP2, SEMA3C, EMID1, EGFLAM, HYAL3, ANGPTL4, FGF16, CLEC2B, INTS6L, EGFL7, ECM1, INHBB, DPT, COL2A1, CRIPTO, OPRPN, WNT5A, VEGFB, COL4A1, GH2, SERPINA7, TNFSF15, ECM2, RSPO1, BRINP3, CILP2, ZP1, TNFSF13B, GDF6, MATN3, CTSZ, EGFL6, SERPINB6, SEMA3A, TGM2, ADAM23, COL5A3, PZP, INS, IGFBPL1, LOXL3, C1QL4, CRELD2, MUC20, ADAM12, PCSK5, SERPINA11, CXCL1, S100A6, FASLG, HYAL2, COL5A2, CCL5, WNT3A, CST11, CSPG4, TNR, WNT2, FRAS1, LGALS2, FGF6, CX3CL1, IL22, SEMA4C, GPC2, OVGP1, LAMA3, FGF8, COL22A1, CRELD1, GPC5, LEFTY1, KAZALD1, HGF, COL15A1, BMP1, SERPINA4, ESM1, FGFBP3, TNFSF14, VWA3B, FGF10, REG3G, CCL8, MFAP5, PAPPA, THBS1, PXDNL, IGFALS, FGL1, ANGPT4, C1QTNF2, SERPINB4, PLAT, MUC19, RSPO2, ADAM17, CELA2B, BMP6, SERPINB7, ANXA7, IL6, A2ML1, ADAM29, INTS14, CLEC5A, CLCF1, PF4V1, INSL3, ADAM32, DCN, SMOC1, REG1B, CSPG5, CLEC1A, COLQ, ABI3BP, VWF, IBSP, XCL1, CCL3, TGM7, FLG2, COL19A1, FGF18, WNT7A, CTSB, SERPINA6, COL11A2, F7, ANOS1, LOXL4, IL37, CLEC4F, BGN, ELFN2, FGF7, LTB, PLAU, IL12A, LAMA1, KITLG, CLEC2D, S100A7, MASP2, MUC12, PLXDC2, COL7A1, COL27A1, TGFB3, PLXNC1, IL1A, TIMP3, COL6A1, FSTL3, OTOL1, HBEGF, SRPX2, P4HA3, GDF5, LGALS9C, SERPINA3, MUC4, POSTN, LTBP4, CTSL, CLEC11A, MMP16, PI3, IL1B, COL4A3, LGALS9, VWA7, FAM20B, DMP1, S100A16, FMOD, MDK, CCL16, IL20, CCL3L3, CTSF, FGFBP2, BMPER, FBN3, SLIT3, S100A10, CLEC9A, ANGPT1, ITIH1, VCAN, COL8A2, IL11, GPC6, RSPO3, FCN1, SERPINB13, ADAM30, MEGF11, WNT4, CLEC7A, ELSPBP1, LAMA5, S100A13, PLOD3, MMP27, INSL6, IFNA1, ANXA8, MUC2, SVEP1, FGF20, TNN, CTSH, SPOCK3, SPON2, HAPLN2
Column: 41467_2021_24009_MOESM4_ESM.xlsx-Supplementary_Data_19-Unnamed_2
Caption: cell-adjacent ECM microenvironment evolves during HGSC progression and upon treatment, we characterized all known **1**  Supplementary Data 1-29

Genes (920): SFTPD, IL1B, S100A12, LIF, COL28A1, RSPO4, MUC21, LGALS2, CELA1, TGM3, CBLN2, MMP8, COL4A3, S100A5, CILP2, ADAM23, COL7A1, SDC3, CELA2A, PLAT, SBSPON, MUC12, MUC15, LAMA2, TINAGL1, FBN3, GDF11, PLXNB2, PLOD1, TCHHL1, FGF13, FGF3, TNF, SDC4, MFAP3, FGL1, CRISPLD1, FBLN5, CTSS, MATN4, MMP1, LGALS4, MST1, FGF2, IL25, A2ML1, CTSF, IGFBP6, SEMA4C, INHBE, SERPING1, SEMA6A, ECM1, NCAN, PCOLCE, SERPINA7, S100A1, FGF20, FSTL3, CLEC5A, PLXDC1, TNFSF14, SERPIND1, HTRA4, KNG1, OTOG, CPN2, CTSO, LGALSL, GDF1, MEGF9, ITIH6, IL20, INSL3, ADAM30, FGF17, HCFC2, TLL2, CCL19, ADAMTS15, SNED1, IGFBP1, IL4, ADAM20, LGALS8, CCL7, SEMA3D, ADAMTS5, IL1A, CCL21, F12, COL16A1, KITLG, SDC2, MMP7, WNT2B, FRAS1, IL37, ZPLD1, PLXNA1, PI3, VWCE, VWF, EFEMP1, CRLF1, CNTF, CCL18, MUC3A, C1QTNF2, LMAN1L, BMP10, SVEP1, EREG, TGM2, C1QTNF5, ADAMTS7, CCL14, IL17C, MMP28, MFAP2, AEBP1, SRPX, MMRN1, EMILIN3, CXCL5, LAMA5, TNFAIP6, PLXNA3, COL24A1, ADAMTSL3, FGF10, NRG2, FBN2, PZP, FNDC1, MATN2, DHH, WNT9B, FGF19, ADAMTS9, COL2A1, FGF14, HAPLN3, HRG, LTB, ADAM29, PDGFC, PDGFD, SEMA4G, ADAMTSL4, TNFSF10, ANGPTL4, ANXA11, REG1A, LAMA1, LMAN1, AREG, PRG4, EPO, LEP, OPRPN, MFAP4, CLEC4G, PODN, FBLN7, BGN, P3H3, ADAM15, SPON1, PAMR1, IFNE, CXCL11, SHH, ITIH5, LGALS9B, ANXA2, MBL2, VWA1, CCL27, LAMB1, WNT11, SERPINA3, ANGPT1, LGALS9, COLEC10, C1QTNF7, PCSK6, LOXL3, LOXL2, IL34, COL23A1, CSTA, CCL25, IGF2, COLQ, TECTB, GDNF, NID2, WNT4, HMCN2, CRELD1, OSM, C17orf58, LAMC1, NRG1, CSTB, PPBP, GLDN, SERPINB6, BRINP3, MEPE, ADAMDEC1, PSPN, ITLN1, PLXNB3, MMP14, BMP4, TNFSF13B, CLEC11A, MUC7, ESM1, SERPINB10, MXRA5, CST7, SLIT2, HGFAC, BMP1, SPAM1, EGF, COLEC12, AMH, SERPINB13, ADAMTS8, IMPG2, S100A16, S100A2, NRG4, PLXNB1, PODNL1, PDGFB, LGALS14, BMP8B, NRG3, IGFALS, ADAM7, GPC2, P4HA1, CLEC6A, CTSZ, FCN1, FGF5, EGLN3, IFNA13, C1QTNF8, HPX, CTSL, COL15A1, LAMB3, ITIH2, ADAMTS14, ANXA1, TGM1, EFEMP2, SFTPA2, GDF10, SFRP4, ANXA4, ADAM2, PAPPA, GDF2, EGFL7, EPYC, C1QA, CHRD, SFRP5, MEGF10, MFGE8, MUC17, SERPINB11, MUC1, CCL28, LGI3, AGT, WNT5B, CCL13, S100A3, MUC5B, COL14A1, TNXB, ADAM18, SERPINB9, LGALS3, CLEC2D, ANXA3, NTN3, IL11, F10, COL8A1, SERPINE2, FGF11, FAM20A, ELN, IL17D, HYAL4, MEGF8, INTS6L, COL9A2, FGF8, PLXNA2, IGFBP7, CELA2B, KAZALD1, CLCF1, MUC5AC, FGF22, FAM20C, MMP20, BDNF, FGF18, TGM5, GPC6, SERPINE3, ADAM11, ANXA8L1, VWA5A, SLIT3, S100A6, TGFB3, TGFB1, OGN, ADAM33, SEMA5A, IGFBPL1, TNR, HBEGF, P3H1, TNC, RELN, BCAN, C1QL2, CLEC3A, GDF3, LGALS9C, BMP7, SERPINA12, IGFBP3, MMP24, CLEC3B, WNT3A, NTF4, SERPINF2, NODAL, IL36RN, WNT9A, FGF9, CXCL13, IL2, ANGPTL6, CCL3, LGI1, CBLN3, SPARC, ADAMTSL1, CLEC12A, CLEC4M, CCL24, CCN1, HPSE, BMP3, CLEC4E, SCUBE2, POMZP3, COL4A4, ST14, S100A14, VWC2, IHH, WNT3, CCL4, EBI3, PF4V1, FLG2, SPOCK1, NRTN, ISM2, EYS, COL21A1, COL4A6, WNT8A, CCN2, SERPINB12, PLXND1, CSF1, C1QB, FREM1, MMRN2, MASP1, COL1A1, GDF6, SFTPB, MEGF11, SERPINA9, LTA, CILP, NYX, ZP1, CCL4L2, IFNA1, CHAD, CSF3, PAPLN, ARTN, SEMA4B, EMCN, ELANE, FGL2, SERPINA5, IL24, INHBC, CST11, CSPG4, IFNK, GPC4, ANGPT2, LAMC3, HRNR, MDK, CXCL3, SEMA7A, CCBE1, CSPG5, MMP11, MUC19, ADAM21, S100A10, ANXA8, CTF1, AMBP, ITIH4, MMP15, LAMB2, MMP19, TSPEAR, NTN1, IL16, FRZB, VWA3A, THBS1, COL9A3, VWA5B1, CSF2, MMP16, MEP1B, MMP23B, REG4, C1QTNF1, FBLN1, CBLN4, VIT, DMP1, INHBB, SRGN, S100P, EMILIN1, IL19, FGB, CFC1, P4HTM, CCN5, CTHRC1, IL5, CCL23, ANXA10, SRPX2, TIMP1, SEMA4A, BMPER, CLEC1A, MMP12, S100A13, CBLN1, C1QTNF9, C1QL1, FGF7, COL27A1, CLEC19A, ADAM28, TIMP3, LTBP2, WNT7B, VTN, CXCL8, CCL16, TLL1, IL17B, SERPINA1, P3H2, MMP2, CCN4, CCL11, INHBA, COL11A1, COL25A1, SEMA6C, ANXA5, PGF, ADIPOQ, ANGPTL1, FBLN2, VWA2, IL10, FCN2, TGFB2, FGFBP1, TNFSF13, SEMA5B, ECM2, MMP25, SERPINE1, SERPINB1, ISM1, C1QTNF4, XCL1, CRISPLD2, PXDNL, WFIKKN2, HTRA1, CCL3L3, SMOC1, CST9, TIMP2, SLPI, OGFOD2, CLEC14A, HAPLN2, COL10A1, SERPINB3, ADAMTS13, GDF7, MFAP5, EGFL6, ADAM8, SCUBE1, FNDC7, SLIT1, ANXA7, PF4, CLEC10A, AGRN, CSTL1, IL13, SFTA2, IFNA2, IL7, IGFBP2, SEMA4F, LOXL1, SDC1, MASP2, COL22A1, CCL5, PRSS1, LTBP3, EDA, THSD4, COL19A1, IL12B, OMD, EMILIN2, SCUBE3, SPP1, IFNA5, EGFLAM, FREM3, ITIH1, CLEC2A, MUCL1, MUC4, IGFBP4, GPC5, COL5A3, PLXNA4, COL3A1, NELL1, ADAMTS18, S100A7, LTBP1, OIT3, HHIP, IMPG1, HTRA3, PLXDC2, VEGFC, F2, PTN, GPC3, MFAP1, SERPINB4, C1QL3, WNT10A, HCFC1, LOX, CLEC2L, ITLN2, THPO, NTN5, C1QC, SPOCK2, CHADL, IL12A, SULF2, GDF5, CLEC9A, SEMA3B, CTSD, DSPP, TMPRSS15, IL22, MEP1A, CXCL14, COLEC11, VEGFD, F13B, HMSD, ANXA13, RPTN, WFIKKN1, POSTN, MSTN, CD209, HAPLN1, CLEC2B, MMP27, EGFL8, LAMC2, CTSB, WNT2, BGLAP, S100A4, TNFSF9, TNFSF8, SFRP1, ELFN1, P4HA2, TCHH, CELA3B, FNDC8, S100A9, TGM7, ABI3BP, MGP, ZFP91, INTS14, VWC2L, RSPO3, RSPO2, CXCL12, CLEC4F, SERPINB5, TGFA, S100Z, FAM20B, GDF15, HYAL2, IL6, COL13A1, FASLG, COL20A1, FBN1, FLT3LG, ADAMTS17, PARM1, TNFSF18, NTNG1, HSPG2, SERPINF1, THBS2, COL1A2, ANGPT4, CLEC4D, COL5A1, INHA, CCL20, ADAMTS12, CLEC4C, NPNT, DCN, PLOD3, NTF3, LAMA4, CRELD2, FGFBP3, WNT5A, WNT10B, PLXNC1, EMID1, CX3CL1, TIMP4, INS-IGF2, NGF, PLOD2, CCL17, CD109, ADAMTS3, VEGFB, MMP9, ADAM17, LGALS12, KY, ELSPBP1, ADAMTS10, CLC, REG3G, PDGFA, MMP17, BMP8A, BMP6, SEMA3G, FGF1, FMOD, IL18, GDF9, KCP, FGF16, TPO, COL6A1, PCSK5, VWA5B2, ADAM32, CCL8, OPTC, BTC, LGALS7, ADAM19, ADAMTS6, SULF1, IL23A, CXCL1, COL8A2, LAMA3, A2M, NTNG2, COL4A2, LRG1, LAMB4, CLEC18C, IFNB1, ADAMTS20, CRNN, SPARCL1, VWA7, CTSA, ANXA6, PLAU, CTSK, FCN3, ANGPTL7, PRSS3, NELL2, SERPINB2, F13A1, GAS6, SERPINC1, SEMA6D, PRG2, PXDN, SMOC2, CTSH, FGF23, FREM2, CTSG, ASTL, LOXL4, SFTPC, ZP3, CLEC7A, CRLF3, RSPO1, MEGF6, ZP4, CXCL9, ANOS1, HGF, COL4A5, NGLY1, SEMA3E, BMP2, MMP21, GREM1, ADAMTS16, LUM, CST2, CTSV, CST3, TNN, IL26, IFNA10, PRSS12, SEMA6B, CTSC, SEMA4D, COL18A1, FGF12, SERPINH1, PAPPA2, IL15, OGFOD1, ADAMTS1, C1QTNF3, CHRDL2, SERPINA4, IGFBP5, LGI4, CST5, CDCP2, LTBP4, COL6A2, CRHBP, PRELP, VWDE, LGALS1, CXCL2, FST, SEMA3F, F7, TGM4, TGFBI, SFRP2, CXCL10, IGF1, S100A8, IGSF10, HMCN1, EGLN1, VEGFA, SERPINA11, ADAMTSL2, THBS3, MATN3, XCL2, BMP5, DPT, CST9L, ADAMTS19, S100B, INSL5, CCN6, TNFSF12, WNT1, EGLN2, FGFBP2, WIF1, SERPINB7, FN1, CRIM1, ZP2, COL17A1, CCL2, WNT8B, ANGPTL5, SEMA3A, IBSP, LGI2, GPC1, PIK3IP1, ANGPTL2, CCL22, COL6A6, FSTL1, CLEC17A, PCOLCE2, COL6A3, ADAM10, EDIL3, HYAL1, ACAN, TNFSF15, COL6A5, TNFSF11, COL12A1, IL1RN, C1QTNF6, MUC16, S100A11, ADAMTS2, ITIH3, S100A7A, FGF4, SERPINB8, SERPINI1, ELFN2, TSKU, SPON2, LPA, NID1, ANXA9, CLEC12B, ADAM22, ADAMTSL5, GH1, COL4A1, HAPLN4, WNT7A, HYAL3, TNFSF4, TECTA, CLEC4A, OVGP1, MUC2, CCL26, MATN1, C1QTNF9B, IFNG, CHRDL1, ADAM9, SEMA3C, NDNF, IL17A, MUC20, ADAMTS4
Column: 41467_2021_24009_MOESM4_ESM.xlsx-Supplementary_Data_20-Unnamed_2
Caption: cell-adjacent ECM microenvironment evolves during HGSC progression and upon treatment, we characterized all known **1**  Supplementary Data 1-29

Paper: PMC8222388 (part 4 of 6)
